Paper: PMC12652970
Source: Rummagene, which extracts columns of genes from supplementary tables. Genes are given as human symbols even where the study used another organism, and not in the table's order.

Column: ijms-26-10895.nxml-Table_1-Target_Name
Genes (7): MMP9 BCL2 SRC AKT1 CASP3 BCL2L1 ESR1
